Paper: PMC2992341
Source: Rummagene, which extracts columns of genes from supplementary tables. Genes are given as human symbols even where the study used another organism, and not in the table's order.

Column: CDTCNSND-9-504.nxml--TRED
Caption: 1-**4**  Motor Neuron Disease-Associated GenesSOD1AlsinSETXFUS/TLSVAPBTDP-43CHMP2BSMN-1/2SPASTNIPA1ATL-1
Genes (5): ATN1, FXN, AR, HTT, TBP

Column: CDTCNSND-9-504.nxml--Gene_Protein
Caption: 1-**4**  Motor Neuron Disease-Associated GenesSOD1AlsinSETXFUS/TLSVAPBTDP-43CHMP2BSMN-1/2SPASTNIPA1ATL-1
Genes (7): SETX, SOD1, NIPA1, VAPB, SPAST, CHMP2B, TARDBP
